Paper: PMC4150933
Source: Rummagene, which extracts columns of genes from supplementary tables. Genes are given as human symbols even where the study used another organism, and not in the table's order.

Column: emm201449x1.doc-0-Gene
Caption: Click here for additional data file
Genes (7): GAPDH, MMP13, MMP14, MMP2, MMP9, TIMP1, TIMP2
